Paper: PMC8323949 (part 3 of 9)
Gene lists read by software from the paper's tables and supplementary files (Rummagene). Names were converted to human gene symbols, whatever the organism studied; row order is not kept.

Column: pcbi.1009228.s009.xlsx-OV_ALL_3066-X11; pcbi.1009228.s009.xlsx-X11-Unnamed_0
Genes (1331): NDUFS5, ADCK5, PLEKHH2, S100A14, RIPK4, DEPTOR, RRAGD, TMEM125, SLC5A5, LTAP1, LRRC17, DHCR24, DDT, MAF1, HDGF, MUC20, CD24, CA12, FADS2, LY6E, PDIA6, PLXNB1, STEAP2, ALDH9A1, TSPAN6, PRKCD, ANK3, TIMM17A, PPARGC1B, STX10, ROMO1, SCYL1, NDUFA5, APOL2, CXCL3, PDXK, AHCY, LAMP5, RDH13, YARS1, HOOK2, ALDH7A1, SSB, EXOSC4, GJB1, PEBP1, ANXA2, ERBB3, MPC2, POLR2F, BLOC1S1, NAA38, OAS1, SLC45A4, JTB, MUC5B, SLC5A1, MYL12B, HOXB2, CLINT1, GOLGA7, UROS, MAGT1, UQCR10, IGF2BP3, IMPA2, GUSB, PDZK1IP1, TRPC4AP, MRPS21, COMMD5, INPPL1, SOX4, SMARCA4, KCNMA1, BANF1, DBI, WDR72, ALAD, LRP11, CDC50B, SLC25A5, PSMD2, FBL, BUD23, PPCS, PEX2, PPP1R13B, ENPP4, GFUS, NIPSNAP1, DLG5, CANX, DNM2, TNFAIP2, GPI, SDC2, EIF2B5, TFAP2A, PPA1, SEC61G, PTP4A1, PSMG3, EDN1, AOC1, NPR1, CPXM2, ABHD12, MAP7, LSM4, CLDN7, ATP5PD, HSPA6, IRF8, CARHSP1, EMC9, PTS, PPDPF, LAMA3, SNF8, INHBB, DNAJB13, WDR83OS, IER3, VTCN1, HSPB8, RNF170, ARL4D, BAZ1B, RTN3, PCDH7, SULT1C2, ZDHHC16, BUB3, SMIM24, COX6A1, NELFE, TPD52L1, LRRN1, CHTOP, RAB3D, CSTB, COL27A1, KXD1, LDLR, FBP1, PLS3, ZNF706, TMEM139, SEC24C, YTHDF1, FAM110C, PHACTR3, CXCL6, SACK1H, ATP5IF1, ANPEP, MBD6, DUSP1, GALNT14, WDR91, C15orf61, GLYCTK, NUP50, CLDN16, STRA6, RHOU, SPTSSA, FAM3C, PRR15L, TRAK1, ESRRA, EIF2AK4, TSPAN15, KIAA0319L, PLD3, RAB3IP, STAT1, NMI, ECHS1, TPRA1, UBE2M, LSM3, ANKRD13D, MARVELD3, CNN3, UBE2H, SLC25A13, NUP210, CHKA, ERGIC1, MPP7, ECT2, NDUFV1, CFB, MKRN1, TMOD1, SPCS1, BMPR1B, CLDN10, PIAS3, ATP6V0B, RAD54B, SGMS1, DCPS, ATP5MF, CLIC6, CCDC167, DDX49, GLRX5, STAU2, ZFAND3, PAX8, LAMB3, C19orf53, TMPRSS4, SLC11A2, PTTG1, C9orf152, MMP7, HABP2, ZDHHC13, TACC2, SOX2, FXYD3, GNAS, EFNA1, SLC25A11, RHNO1, VMP1, ACTN4, FAM174B, RANGAP1, RETREG2, CHDH, F11R, BNIP3, DHX9, DGAT1, CNPY2, AHSA1, FAM43A, SLC6A8, COPS9, AFDN, MRPL14, EZH2, SYNGR2, MGLL, GUCD1, PPA2, LAMTOR2, U2AF2, KLK5, COX6C, CYP4B1, PDCD5, DHCR7, SLC25A16, C1GALT1, IL20RA, SREBF2, CTDSPL, PACS1, CHRAC1, MAL2, TJP3, CDCA7, TTC9, PGCKA1, PFKFB2, ATP1B1, PLAAT3, MAPK6, KLK7, NR2F6, ORMDL1, POLR2I, HOMER2, NDUFAF6, PREPL, H2AJ, IDH1, ZC3H12A, RBBP7, CDK16, CYP2B6, TIMM8B, MTDH, PTPN3, ALS2CL, MIF, MYO5C, GTPBP2, DUSP23, RAMP1, ATP5MJ, PLEKHF1, DDRGK1, C14orf119, WNK2, PER2, SESTD1, FYB2, GSTP1, SF3B2, HMGXB3, RAB1B, RRBP1, NIBAN2, LGALS3, GALNT12, SUMO1, DEPP1, IGFBP3, HDHD5, PPIB, PWWP2B, UBA1, AHCYL1, PIK3R3, ADM, NECTIN1, S100A16, TMEM54, ABRACL, RHPN2, ARFGAP1, S100P, SAT1, EIF2S3, AK4, LYSET, GLRX2, MEX3D, MRPL55, BTF3L4, ATP5MC3, OVOL1, CHD3, RAD21, RALBP1, TCIM, EPS8L1, HSBP1L1, SYT7, CIAO2A, BAIAP2L1, NGRN, ADAM10, PSMB2, GALNT3, BRI3, NSUN5, KLK8, TMEM147, PHYH, IFNGR2, TBL1XR1, PRPF31, WFDC2, GNG12, IRF2BP2, POR, C19orf33, ATP6V0E1, CEACAM6, HEY1, PNKD, NANS, CDKN2A, CCHCR1, SYNE4, PHF20L1, TRPM4, PGM1, SELENBP1, TTC39A, UBA2, MKKS, TRIOBP, STMP1, BCAT1, EPHB3, LTF, TRAPPC3, UCP2, CDH6, VPS37D, NPC2, MRPS15, ENTPD6, TSPAN1, GPNMB, FOXA2, ATP5MG, TFRC, TKT, LZTS3, RPL39L, MTLN, RARRES1, PEG10, MRPL21, LLGL2, MRPL11, HSPA9, SLC52A2, COMTD1, PDCD11, GPRC5C, FAM3D, ENTREP3, ERH, PPP4R1, PGM2L1, PPP1CA, ZNF91, HOXB6, OCIAD2, IRF9, PRKCI, S100A11, AUTS2, MUC4, PDHA1, PDP1, RPN2, DLG1, SNRPD1, IL4I1, TMEM106C, PLSCR1, PTPN13, PFKP, NCBP2AS2, LSM10, ST3GAL6, SHROOM3, NDUFA6, CHCHD1, PRELID3B, CXCL1, TSR1, NCOA4, TSPAN17, MCU, RASEF, NAPRT, PDCD6, FBXW4, NDRG1, SERINC2, RPS19, COX8A, NHSL3, POLR2J, REXO2, PPP1R1B, TSPAN3, STT3A, MRPL52, LRP3, SLC39A4, NIPSNAP3A, NDUFA13, SCGB2A1, SLC25A1, RPP25, L1CAM, PEPD, INF2, HDDC2, FADD, CHMP2A, SECTM1, DYNLT1, MARCKSL1, CLDN3, RECQL4, PKM, LRRN2, PSMG2, KIF12, SS18L2, TMEM176B, TMEM176A, PAQR4, SLC2A1, MUC16, PTGR1, TP53INP1, COPS6, RNF183, AGR2, YIPF3, CCDC137, DMKN, HDAC11, EZR, PCLAF, NDUFS6, KLK11, PTPRM, TEX264, BICDL1, DEFB1, PKP4, SELENOH, GRINA, LZTS2, CCDC6, VEGFA, VAPA, SCAND1, AGO2, ALDH3B2, KDELR2, LRMDA, ASNS, CPD, ERP27, TCIRG1, GAPDH, EHF, MCCC1, MREG, DDIT4, SLC31A1, UQCRQ, MPZL2, GNG5, PHB1, GSDMC, ATP6V1C1, CEBPG, ALG3, SUSD4, IDO1, ILF2, EBP, YIF1A, FASN, SIVA1, RIDA, MGAT4B, TMA7, WARS1, UQCR11, PDE8A, RNF187, CD164, BPIFB1, AIG1, SLC29A2, ABCF1, CAPN5, MID1IP1, CGN, DCDC2, SEC61B, MEAF6, LCN2, TSKU, LEFTY1, SMIM1, USF2, ENY2, GRN, PIGX, TMEM9, SIL1, RNF145, ATP6AP1, GMDS, ARPC1A, C2CD4B, SNRPB, SST, DAPK1, SLC34A2, FAIM, ATP13A3, CNP, TF, CTTNBP2, NECTIN4, TMSB4X, SLC6A20, MGST1, DPP3, AAGAB, HINT1, TIMM9, CLGN, GFPT1, COX6B1, KRT23, SEC11A, UBE2Z, PLS1, TMBIM6, CALR, PPL, MRPL34, TRIM2, DCAF11, BORCS7, ANP32B, MANF, VAPB, NUPR1, FIBP, MYO6, PCK2, TPI1, PRSS21, SAR1B, ITPRID2, GTF2A2, AKR1C3, GDF15, XBP1, PIGR, HACD3, MAP3K11, GIPC1, MST1R, SFTA2, NDUFB2, MLEC, BACE2, RDH11, DHRS3, RASSF7, PDIA3, ITPKC, CTTN, LRRC41, KRT8, NDUFC2, OPLAH, SGSM3, RDH10, RHOV, RFXANK, PRDX3, CST3, TPMT, TRIM8, ELF3, RTF1, PCBD1, SLC44A4, CYB5B, CAD, SMIM10L1, AQP5, SSR4, SRP9, IFI27, CDKN1C, PPP1R1A, CYC1, F3, SHARPIN, SMIM26, PRAME, APOL1, TIGD5, TRIM29, SDHD, NACC1, PPP1R15A, RGL2, NOP10, DAD1, FUT2, ASRGL1, EIF4EBP1, NDUFS8, ECHDC1, RNF26, SUGP2, NCKAP1, RBX1, BRMS1, PPP2R1A, IFRD2, KRT7, FDPS, PLCE1, PLPP2, LACTB2, CLIC5, HPN, NDUFA1, RHEB, HGS, SCP2, PRSS8, PLBD1, DNPH1, RGL3, KMT2B, MSH2, MRPS12, DNAJC19, ARFGAP3, TMEM63A, CHAC1, AP1M2, DGCR2, ATOX1, MYH14, PYCR1, CFI, LAMTOR1, MAGEF1, VNN1, CYP4X1, LMAN2, RAD23B, TOMM6, SERPINA3, TUBG1, PLXNA3, SNU13, GPAA1, C19orf12, ATP5PF, ITM2C, RNF168, NLGN4X, HNRNPF, RRP7A, TST, PLAAT4, DPM1, PSMD8, KLK10, IARS1, MPST, CX3CL1, COX5B, NUP42, MCM5, PRXL2B, LRRC1, CNIH1, FAM3B, ATP1A1, SPCS2, PTPRF, SPDEF, MTMR12, CP, MRPL51, LSR, POMGNT1, ZHX1, PTCD3, ABHD17C, OLA1, CMTM8, PSMD3, ZNF32, PPP1R9A, HAUS5, PFDN2, ZKSCAN1, CDC42BPA, ERO1A, ATG101, THAP7, STK40, CTBP2, SLC3A2, NDUFB7, CD47, MRPL27, CEBPB, RPL22L1, MRPL12, XYLT2, NDUFB4, SNTB1, RBBP4, LAMP2, FBXO22, DUSP14, CYB561, CTSC, FLAD1, EIF2S2, RIMKLB, NUDT19, RPS21, LRFN4, TSTD1, EIF5AL1, NNMT, H2BC5, ADPRS, RBIS, PERP, MT1G, AIFM1, REC8, NDUFB3, PARP9, TAF6, TMEM238, RBM42, GET3, AGR3, AUH, KCTD15, ZDHHC5, DNAJC15, MCUR1, COA6, ITPR3, CRACR2B, ACACA, IDH2, RNASET2, AFG3L2, EEF1D, CYREN, COX7A2, SMUG1, PRDX5, RAB13, CUX1, NINL, PPM1B, TNFSF10, RPLP1, USP39, LTBR, RPLP0, SERPINA1, RNASE1, TXNDC17, HLA-DMB, SLC25A39, SRI, CTNNA1, MRPL37, SORL1, SDF2L1, SRP19, SEC62, TOMM22, CDCP1, FNDC3B, MAP3K13, NDUFV3, FOLR1, TMEM165, USP28, VARS2, PABPC1L, DTX2, CAPN13, PHLDA2, SREBF1, B3GNT3, PHGDH, MISP, GID8, RCC2, CCDC12, PDIA4, ENPP5, UBE2L3, PROM1, EXT1, NFE2L1, DRAP1, EFS, UPF1, HSPB1, LARP4B, RBM15B, MFSD6, CD55, MRPL57, EEF1E1, WDR45B, HMBS, TMED3, ALDH1A2, SLC26A2, IRX3, DAPL1, LRP2, DNAJB12, TFCP2L1, GRB14, SHMT2, TSEN15, STC2, ANO8, SLC3A1, PITX1, FAM91A1, COA4, SCAP, IFI44, CAPN1, BIRC3, ICA1, SDC1, PSMC4, LSM8, GGCX, TMEM258, S100A2, CDH1, CITED2, DNAJC12, TMEM101, TPD52, UPK1B, MACROH2A1, MT1E, MT1F, BCL7B, ENOPH1, NDUFB5, DNMT1, RHPN1, CXADR, TSPAN13, COX14, NDUFA3, ARF1, MUC1, CISD3, THEM6, STXBP6, POLR2K, CRYAB, LIMK2, GOLM1, ST14, ADGRG1, QPCT, USP33, A4GALT, TMED9, DNAJA4, AKT1, HSD17B4, DERL1, PSMA7, IP6K2, ESRP1, CHCHD10, EIF5A, ITGB3BP, KDM2A, SQLE, ELOC, GRB7, TSC22D4, LEO1, AK2, UQCRFS1, UQCRB, MRPL47, LPAR6, NDUFB11, FAM107A, B3GNT5, PTMA, PRODH, MFAP5, ZNF704, ADAM15, KRTCAP2, UNC93B1, TLE2, BSPRY, ANXA4, JUP, MED8, WDR75, RASD1, NELFCD, STEAP1, MRPL33, LAPTM4B, TMCO1, APEH, CYSTM1, PRMT2IP, NDUFB1, ST3GAL4, CEBPD, NDUFC1, FNBP1L, ADGRL1, ZNF503, ST6GALNAC1, SLC35A3, KLF4, CMBL, UBA3, DSG2, SERF2, COX7B, PRPF19, LYNX1, COL11A2, CORO2A, NIT1, PRKAB1, SMO, NFIA, SCGB1D2, PIK3R2, CDK2AP2, ATP5MGL, AKAP19, SRSF9, MAP2K6, ATP5F1C, SEPHS2, CNOT12, KCNE3, DPM3, LPCAT3, H1-0, TFF3, TXNDC12, CEACAM5, PLXNA1, TIMCC, CDH16, MTIF2, NDUFA2, PUF60, HMGN1, MIEN1, RAB25, CNIH4, DSP, NDUFB9, SHROOM1, MCM4, PPP1R35, GRAMD2B, C4BPA, DMAP1, SH3BGRL2, PDCD7, PECR, ARFGEF1, VPS28, HDHD3, GALNT6, MLF2, CRABP2, POLR2H, CLUH, NHP2, CNDP2, COX5A, C6orf120, MRPL40, TSNARE1, ZNF320, PAPSS1, ALDH16A1, NT5C2, DSC2, SOD3, FAM20A, HIGD2A, CTSH, DDAH1, GSDMD, ARRDC1, TARS1, COX20, ELAPOR1, S100A13, ABHD11, DERA, PGK1, CYB561D2, TRAM1, ARSD, NCEH1, RBM47, GLB1, MMP10, MBOAT1, DDR1, GSTO2, PON2, RPL8, UBD, SCNN1A, SEMA4B, UQCC2, CD9, SLC40A1, DPY30, SKIL, CCT5, ZNF467, ATP5MK, MBD4, RHBDD3, GGCT, EIF3B, NUDT8, SLC33A2, MRPL13, DNAL4, COMMD4, GPT2, SFXN1, GOT1, CRYZ, SLC35F6, ST6GAL1, AARS1, IL10RB, DUT, KPNA6, TRMT10C, MESP1, RAB40B, TMEM60, UQCC3, CPSF1, EIF4G1, IL13RA1, KCNK5, RAB18, AMIGO2, PDAP1, TXN, PSAT1, RHOD, FAM13A, KCTD1, LGALS3BP, IFI44L, THOC7, BMP7, NPEPPS, DAG1, CCS, RPS6KB2, TIMM10, CTSV, HDAC1, SMC1A, RING1, RUSC1, CTSD, URB1, PRPF40A, SFN, MRPL36, EMP2, BAG3, DNAJC10, LARP6, LMO7, EBNA1BP2, ATAD2, CIBAR1, PISD, HOOK1, S100A6, HMGA1, ANAPC11, ARTN, C2, SCOC, TNFRSF21, SMIM22, SSH3, SMIM7, USP9X, CMPK1, TSEN54, PSMD14, KRT18, TSPAN12, LONP1, TMEM41A, DPP4, SPAG1, RAB23, NME1, VAMP8, SOCS4, BHLHE40, GNAI1, GPRC5A, FREM1, BRWD1, SLC25A10, SDC4, QPRT, SMPDL3B, PLEKHH3, PSMB3, RABGGTB, SELENOS, RAB11A, PLLP, ACSL5, GPR160, ABCD3, UGDH, ASPH, GGT6, ITGAV, EPHX1, COXFA4L3, SLC39A1, PRR15, ARFGEF3, HIGD1A, ACSL3, HADHB, AP2M1, SLPI, NUDT14, CITED4, VAV3, LRRC14, COX17, AKT2, IDE, GPAT4, ERBB2, CLDN4, CASP7, TMEM134, MLPH, SRD5A3, SCD, MSLN, IFIT1, ENPP3, TRNP1, RNF31, SNRPA1, CLN6, CBS, TMEM59, HYOU1, SMAP1, TACSTD2, KLF5, SEL1L3, APH1A, C8orf33, PRXL2A, CYB5A, TGIF1, IFT25, LRRC42, TMEM161A, C1orf122, PARP10, TRIB1, GOLPH3, PPP1R16A, FBXO17, NAXE, VDAC2, STARD10, SCRIB, EPCAM, SLC50A1, MX1, FKBP2, TC2N, NDUFV2, SNRPD3, SLC39A8, PLEKHS1, MAGOH, MRPS16, ARHGEF12, ADD3, KRT17, SLC44A1, NT5E, LAMA5, LAMTOR5, ANK1, FASTK, KRT19, UBE2E3, TOB1, ZBTB8A, P4HB, ZNHIT1, EI24, VSIG2, ABCC3, COA3, TMC6, SPINT2, RAI2, APLP2, C12orf75, LSM14B, MLXIPL, TMPRSS3, SMAGP, MTX2, SHMT1, ADH5, CXCL17, LAD1, SLURP1, NHERF1, PTP4A3

Column: pcbi.1009228.s009.xlsx-OV_ALL_3066-X12; pcbi.1009228.s009.xlsx-X12-Unnamed_0
Genes (587): CFAP52, CDH1, PACRG, DSP, KIF19, SPEF1, DLEC1, EFNA1, KIF3A, WDR19, KATNB1, DRC3, CYSTM1, TRIP13, FAM227A, TMEM254, TMEM190, C7orf57, C22orf15, DALRD3, SPAG1, DNAL1, CD24, CAPS, CCDC24, CLDN4, EFCAB12, CTSD, ENKD1, CYB561, CFAP300, AGR3, MIPEP, DYNC2I1, TCTN1, C2CD2L, IFT46, C11orf97, TIPE1, DNAH9, SMPD2, GON7, ZDHHC11, ODAD4, SYBU, MGAT5, CFAP91, IGF2BP2, JAG1, DYNC2LI1, CLDN9, CFAP298, DRC7, PLPP2, RGS14, RIPOR2, TOGARAM1, IFT140, TUSC3, TOGARAM2, SPMIP6, ERLN, HSBP1, VWA3B, SLC44A4, BAIAP2L1, LDLRAD1, DUSP18, CIB1, STOML3, LAMC2, IFT172, BAIAP3, TTC21B, ATP2A2, BDH1, CFAP276, CFAP206, HYDIN, C20orf96, TUBGCP2, CRACDL, TP73, LLGL2, DNAAF11, STK33, KRT8, SPATA6, DYNLRB2, IDS, SPA17, PLAAT2, RAB17, EPCAM, NUDC, ZNF664, CFAP65, DRC1, RSPH4A, TUBA4B, SELENOW, AGTRAP, STX2, STING1, MYB, REPIN1, PYCR2, AK7, NAT14, DAW1, UBC, CENPM, IQCK, FOCAD, ANAPC4, SYNE1, SAXO2, C21orf58, SUN1, ZBBX, IFT88, CAT, DNAL4, SQLE, CIMIP1, WDR54, IFITM10, PLAC8, CCP110, ANXA1, CASZ1, C6orf118, MGLL, GNB2, MDM2, DEPP1, LRTOMT, CFAP70, SMIM22, IFT54, PCSK1N, TM9SF2, DUOX1, COPRS, CROCC, GSTA3, CCDC69, DNAI2, CFAP210, C11orf16, AK1, HAGHL, CFAP44, ISYNA1, IFT38, PPIL6, ZNF302, DRC8, TUBB4B, NEK11, ITGB4, WDR45B, TMEM107, LSR, RAB36, ORC4, IQANK1, C2orf81, FAM216B, EZR, STEAP3, UNC119B, MORN1, CALM1, WDR73, CES2, KCNRG, SFN, SIK1, TP53AIP1, HSPB1, FAIM, P4HTM, HES6, LRRC46, SAA1, ERGIC3, DRC2, SLC6A9, DTX3, FBXO2, CHST6, KAZN, GAS2L2, CFAP90, CARS1, TXN, CFAP144, STMND1, CLU, SNTN, RHBDD2, CD59, MUC1, TBC1D8, ST6GALNAC2, CDHR4, SPACA9, TUBA1A, BAIAP2, LKAAEAR1, MOK, CLDN7, CIPC, CFAP45, CD164L2, UCP2, WDR38, KIF9, ODAD1, TAX1BP1, TAGLN2, MLF1, IL6R, CATSPERD, SERPINA6, SORBS2, CFAP263, CCDC170, MNS1, GPR162, PRDX5, DNAH6, AGBL2, CDHR3, RFX3, CLBA1, DRC11, CALM2, S100A13, CKB, SPINT2, C14orf132, IFTAP, OCEL1, CFAP157, IL5RA, MAP1A, YBX3, LIAT1, CCDC28A, GRAMD2A, SYTL1, RPGR, ERP27, TMEM231, RFX2, IFT56, DYNC2H1, ZNF688, RUVBL1, CFAP126, TMEM125, CETN2, SPAG8, NELL2, SLPI, UNC93B1, RBP1, PDCD6IP, DYNC2I2, CIBAR2, SPAG17, ROPN1L, ICA1L, PLXNB1, DNAAF1, PGR, TEKT2, IFT57, STIMATE, DRC10, DNAAF3, AKAP14, KRT18, TSPAN6, LRRC36, AFDN, IFT25, IFT43, ODF2, TTC21A, CLMN, DNAJA4, CIMAP3, CCDC34, KLHL6, BBOF1, TEKT4, CTTN, CSTB, CEP126, HMGN3, CRY2, UBXN10, LRRIQ1, PTGES3, CRIP2, TEKT1, LZTFL1, KLHDC9, CD46, CLHC1, STYXL1, ODAD3, MAPRE3, RIIAD1, KATNIP, CWH43, CLDN3, TMEM67, CIMAP1B, UFC1, FOXJ1, RABL2A, NME5, ZNF440, DRC9, FAM174A, KRT80, H1-2, LRRC71, SPR, IFT81, MGST3, CFAP95, SHROOM3, RHPN2, LRRC56, DNAH5, IFI27, CADM1, CC2D2A, OSCP1, TDRP, EPPK1, TSTD1, GSTP1, EFHC1, CST6, CFAP43, ENDOG, PITPNM1, TNFRSF19, RBM38, FANK1, WFDC2, MSRB1, ALDH3B1, KCNK1, UBA1, MFSD6, CCDC74A, VDAC3, ENKUR, DNPH1, RSPH9, ELF3, TCTN2, ANKMY1, DNAH11, NICOL1, CRIP1, DNAH10, ODAD2, IFT22, DYNLT2B, DNAAF5, IRF6, CFAP251, LRP11, GDF15, MAPK15, ZDHHC1, PSENEN, HSPBP1, CTNNA1, TSPAN1, CFAP100, TTC9, PPOX, MORN5, CIMIP2B, TSPAN3, DNAI7, GLB1L, DYDC2, FBXW9, GCLM, DNALI1, PPP1R14C, PIH1D2, ODF2L, ENPP5, CAPSL, ATG9B, UBAC1, HOXC4, DZIP3, NME7, TMC4, RRAD, PCYT2, KRT23, KCNH3, SRI, AQP3, CFAP53, MS4A8, S100A11, CRLF1, DRC4, TPPP3, SGMS2, FAM229B, CFAP77, FABP6, MAP6, KCNN3, NPIPA1, EFHC2, S100A6, SCGB2A1, CYP27A1, NWD1, BCAS3, DNAAF4, ERBB4, DNAJB13, HOATZ, ERICH3, CFAP57, ADGRE5, CALML4, CEL, ARHGAP39, SMIM19, MATCAP2, ANKRD37, MAP3K19, COX19, IFT122, OXTR, CCDC81, TRNAU1AP, ANKRD42, COBL, LRRC23, NPHP1, DYNLL1, COQ4, SDC4, TCF7, SHANK2, RABL2B, MDH1B, DZIP1L, TSNAXIP1, RIBC1, PIERCE1, MGMT, MSH3, ATAD3A, PTPRF, PPP1R16A, MORN2, SERPINB6, CFAP73, SSBP4, CSTPP1, DNAI4, IFT27, ZNF273, PLEKHB1, SFI1, EPS8L2, CSPP1, MUC4, CLXN, EMP2, SYNGAP1, ATP5IF1, GRAMD1C, SMYD2, ERICH2, PLPP5, SLC12A7, FXYD3, DYNLT4, CTXN1, MKS1, CCDC39, DPY30, FAM81B, PRR29, ACYP1, KCNJ3, ANKRD54, ST6GALNAC1, CDKN1A, SPAG16, AKNA, AMY2B, SAXO6, PERP, HIPK1, NHLRC4, SLC2A1, APH1B, RHPN1, SLC25A29, KRT5, CFAP20, CFAP107, TACSTD2, RHOU, ATP6V1D, IGF1R, CYB5R1, LRRC10B, SPEF2, DDR1, C9orf72, TULP3, CCDC191, GIPC1, ECRG4, DNAI1, ARMC3, CCNA1, PIGQ, POLR2I, HNRNPF, PRRG4, RAB11FIP1, CFAP69, CDS1, NQO1, FHAD1, CCDC40, PFN2, CFAP119, DRC12, DNAH12, WDR90, NDE1, SPATA17, MAP9, RUVBL2, SYTL3, ANKS1A, MED25, ZMYND10, RSPH1, CCDC17, MYH14, DMKN, CFAP184, ANXA2, ESRP1, GMPR, RAD9A, DPCD, CCDC146, SAXO4, VWA3A, F11R, BLCAP, CABCOCO1, CFAP221, TMEM68, SPATA33, TACC2, TJP3, IK, SPATA18, WHRN

Column: pcbi.1009228.s009.xlsx-OV_ALL_3066-X13; pcbi.1009228.s009.xlsx-X13-Unnamed_0
Genes (240): GASK1B, DYSF, TSC22D1, SPRY1, CD93, COL4A1, GIMAP6, A2M, IGFBP3, DLC1, TAGLN2, SOCS2, ADAMTS9, SASH1, GIMAP8, STOM, CCN2, NFIB, ACVRL1, AIF1L, APOLD1, GRPEL2, JAG2, FAM241A, PDE2A, SH2D3C, DUSP6, ACKR1, ITM2A, PTPRB, TM4SF1, CAV2, SHE, ELK3, ENTPD1, BHLHE40, PECAM1, MAGI1, PLPP3, STAB1, EMCN, PLXNA2, VWF, HLA-E, CD36, ARHGEF15, MAP3K6, SELP, TMCC3, SHANK3, ANGPT2, LRRC32, ICAM2, SHROOM4, VEGFC, NPDC1, DIPK2B, AFAP1L1, NHERF2, LEPR, PTPRM, ID1, ADGRF5, GSN, TEK, HSPG2, SEC14L1, COL4A2, ERG, SOX7, CD34, UACA, MMRN1, SOX18, VIM, EFNB2, IL33, HOXD9, PDK4, TNFRSF10D, SOCS3, HBEGF, MYCT1, ITGA6, CAVIN2, PCDH17, KLF2, LMO2, PIK3R3, ECSCR, APP, ADAM15, INHBB, HSPA1A, NEDD9, MCAM, RHOJ, PRKCH, RGS3, B2M, CX3CL1, SPARCL1, PODXL, RNASE1, FKBP1A, LIMCH1, DOCK9, IGFBP7, PLXND1, PPM1F, NES, PLPP1, CAV1, GIMAP7, ARAP3, CDH5, GBP4, CRIP2, SNRK, SPNS2, TGM2, AQP1, HYAL2, SMAD1, IFI27, CHSY1, LMCD1, HLA-C, GNG11, CRIM1, ROBO4, CASKIN2, KDR, MGP, FAM107A, TGFBR2, FLI1, GIMAP1, EPAS1, GARRE1, KANK3, SYNPO, EDN1, GNAI2, LDB2, TIE1, HHEX, MSN, PALMD, IGFBP4, CLEC14A, FLT4, CLEC3B, PDLIM1, SLCO2A1, NOTCH4, GRB10, TNS2, ESAM, ADAMTS1, CEP68, EHD4, XAF1, PXN, CYYR1, CALCRL, GPIHBP1, TINAGL1, EFNA1, TCF4, RAMP2, TNFAIP1, PDGFB, INSR, ENG, TIMP3, FLT1, ABCG2, TUBB6, TM4SF18, SWAP70, NOTCH1, GGT5, BTNL9, MTUS1, PRSS23, SEMA3F, SPTBN1, CAVIN1, ECE1, RIPOR1, THBD, PLEKHG1, ZFP36, HLA-A, LIFR, FGD5, MMRN2, ID3, ETS2, PLVAP, RAMP3, PIEZO1, TAMALIN, ADAMTS4, RFLNB, BMPR2, RAPGEF3, CD59, STC1, RELL1, DOCK6, EMP1, LIMS2, IFITM3, VWA1, ITGA5, ADCY4, ADGRL4, GJA1, THSD7A, EGFL7, TMEM204, SPARC, ENPP2, COL15A1, HLA-B, RBP7, RPS6KA2, RASIP1, TSPAN7, IL3RA, C2CD4B, WWTR1, JAM2, FAM43A, FZD4, HEG1, CLDN5, S1PR1

Column: pcbi.1009228.s009.xlsx-OV_ALL_3066-X14; pcbi.1009228.s009.xlsx-X14-Unnamed_0
Genes (209): FCRLA, BANK1, GPR65, HLA-DPA1, RPS7, CD79A, CTSS, GPR18, HLA-DOB, FCGR2B, RPL7A, CYFIP2, RUBCNL, ELF1, RPL10A, RPLP1, RUBCN, PIM2, CELF2, SMCHD1, HLA-DMA, LYN, RPS3, IKZF3, MARCHF1, INPP5D, BCL2L11, BACH2, IRF4, RPS19, RPS6, RAB30, RPS13, CD48, RPS27, KDM6B, CD79B, REL, ZC3HAV1, DOK3, FAU, RPL9, HVCN1, TAGAP, IDI1, RPL5, DOCK8, RPS12, BTLA, CDKN2D, RPL28, RPL10, ISG20, MS4A1, SEMA7A, LAPTM5, CD55, ZBTB18, CD53, FCRL1, TNFAIP8, CD22, GNG7, IGLL5, NAF1, RPS16, RPL34, JADE3, PIK3AP1, CYB5R4, CD74, RASGEF1B, TMC8, DDX5, PTPRC, STAG3, KBTBD8, STK17A, HSH2D, B2M, RPL23A, LTB, EEF1G, HSPA8, RPS14, BIRC3, STK17B, STAP1, RHOH, YPEL5, FAM117B, CXCR5, PTPRCAP, NR4A2, SMAP2, IRF8, RPL27A, HLA-DPB1, IKZF1, RPS20, SP140, ANKRD44, TSC22D3, RPS15, RPL30, RPS5, EIF1, HLA-DRB1, LY9, RUNX3, ZNF331, CD69, ZNF107, RCSD1, NCF4, RPL27, WDR74, RPL37, RPL13A, ANKRD13A, ARHGDIB, FCER2, TMEM131L, RPL32, LY86, CXCR4, POU2F2, WDFY4, PAX5, LAT2, SP110, DAPP1, CCR7, ATP2A3, HLA-B, RPL18, HLA-DQB1, BLNK, TNFRSF13C, CD19, RPL23, RPS18, GPR183, MGAT5, RAC2, FCMR, SELL, UBE2S, RPS11, ZFP36L2, RPS23, HLA-DRA, RPS27A, RPS9, ARHGAP15, BACH1, CARD11, HSP90AA1, TPT1, PDE7A, MYCBP2, RPS2, RPL19, RPL13, RPS8, HLA-DQA2, UBB, P2RX5, TRIM39, HLA-DQA1, CD37, RPS3A, KLHL6, TAMALIN, PPM1K, RPS28, CYTIP, PLAC8, POU2AF1, BCL11A, RPS4X, RIPOR2, RPL11, RPLP2, UBA52, EEF1B2, NIBAN3, EVI2B, SPIB, OSER1, CD72, RPL12, DNAJA1, RASGRP2, BTG1, CREM, EZR, CD52, HLA-DOA, HERPUD1, CD83, VPREB3, RPS29, ARHGAP25, RPL18A, CD40, FGD2, PRKCB, SIDT1

Column: pcbi.1009228.s009.xlsx-OV_ALL_3066-X15; pcbi.1009228.s009.xlsx-X15-Unnamed_0
Genes (735): NUAK2, SPTAN1, GUK1, IGF2BP2, RPL41, ALPP, AEBP2, RBIS, EPPK1, EPS8L2, GAREM1, S100A10, WNT7A, SERPINA5, SOX9, DVL1, C1GALT1, RPL29, SORL1, KCNK15, TUBB3, ANXA4, CCNA1, ZFP36L1, CAPN1, NDEL1, ANXA11, MUC16, B4GALT4, BACE2, COX6C, KRT23, C6orf132, S100A9, VPS28, SOX4, CCN1, SLIRP, ERRFI1, CDC42EP4, IGSF9, SLC34A2, CLDN7, GSTP1, GALNT6, RAB3IP, FOLR1, PDLIM4, RXRB, IL4I1, TNNT1, GPRC5A, EPN3, GTF2IRD1, PLAT, ZNF593, YBX3, FTH1, NFKBIZ, KRT16, RASAL1, SPOCK2, IRF6, LY6E, PMEPA1, ETV4, EDN1, SMG9, VANGL2, PISD, PEMT, VMP1, VWA5A, RAP1GAP, MGAT4B, KCNQ1, NPAS2, KRT14, PNPLA2, G0S2, NPR1, PDLIM1, DSP, BBLN, KANSL2, MRPL33, DUSP5, S100A1, TJP2, KRT17, CSRNP2, CTSB, PABPC4, LRIG1, NUDT15, PCBD1, LIMK2, EGR3, FBXO21, HSP90AB1, SRSF2, PIM3, RND3, TGM1, S100A16, TMEM184A, TNFAIP2, NICOL1, SLC28A3, OBSCN, CYP3A5, LMNA, OSBPL3, TMEM238, SDCCAG8, TMEM176A, AFDN, PDZK1IP1, CYCS, METTL13, HES4, KRT18, IARS2, CKS2, C19orf33, HIGD1A, LSM7, PON2, CAPN2, IER2, NMD3, NT5DC3, ASB6, AMOTL2, ARRDC1, EIF4A2, IFITM2, PGGHG, EHD1, ATP6V1B2, SPINT2, PKM, NRARP, ITIH5, NPDC1, RAB11FIP1, DUSP2, BCL2L1, OCIAD2, TMC6, BBC3, SLC4A11, MKNK2, DYRK2, ANAPC5, CAPS, CELSR1, NIBAN2, PRUNE1, CHMP1B, SNRPB, FOSL1, CTXN1, SLC16A3, BAIAP2, ATL2, DDR1, DDB2, CTTN, LYPD1, CCNL1, ARL6IP4, CREB3, ATP5MC2, HES1, RALGAPB, PAWR, ADGRG1, IFRD1, BCL10, ABCC3, CP, FKBP4, ZNF503, TOB1, KLF10, CSTB, ID1, EPCAM, SLC7A1, IMPDH2, TIPARP, PECR, CLHC1, FGF18, RNF135, RRP1, LDLR, ANXA2, ACTN4, C8orf82, CD24, TPI1, MMAB, FDFT1, HOXB3, SLC25A38, ADAM28, TBC1D2, ADM5, MYL6B, IRS2, MUC1, PLEKHA6, ATP5MC3, NDRG1, MGLL, RIPK2, ACADVL, ARFGEF1, SYCE1L, MAFF, MICALL2, TOP1MT, MRPS35, SETD1A, OSBPL10, TJP3, LTC4S, CCL20, RARG, EFNA1, COA4, PAX8, LONRF1, MGST1, VEZT, ATG101, WFDC2, WWP2, PHYHD1, CXCL17, POMGNT1, CNOT12, SLC6A8, MCL1, POLR2H, ARL4D, MT1E, CPSF6, DEFB1, PAXX, H1-0, CAPN10, MYL12B, SMIM22, CSTF3, TMPRSS4, TM7SF3, BHLHE41, USP53, AZIN1, CEBPD, MEPCE, CLDN10, TRIM54, NECTIN4, LAMC2, CXCL3, TNF, APEH, IRF3, PHRF1, NHP2, SLC35E1, TM4SF1, ITGB8, TMPRSS3, YWHAZ, LLGL2, PHPT1, GET4, MAL2, PI3, TMT1B, BIK, ALS2CL, ITGA3, SLC11A2, TACSTD2, RAB13, SH2D4A, IRF1, LRP6, TRIP6, PRKCD, HSPA1B, SRGAP3, UNC93B1, FRMD8, CLDN3, FRMD4B, PTRH1, RSPO1, TUBA1C, MET, HSPA8, TMC4, ABHD14B, SPSB1, ZNF217, CDK16, INTS10, CD47, UGT2B7, PLK2, VAMP8, SQSTM1, LIF, DERA, DSG2, NFATC1, EZR, WDR45B, MRPS25, MSLN, PUM3, SIX4, ACSS1, ERBB3, MREG, B4GALT5, GAK, HDAC7, ATF3, XPR1, CHI3L1, LGR6, STIP1, ARC, RHOV, TNFRSF10B, TFPI2, PPP2R3A, NAV2, RSRC2, NAB2, CAMKK2, CDC42EP1, HSPB8, MUC20, PTTG1IP, LEMD1, SFN, PER2, ZC3H12A, GORASP1, RHOB, DDIT3, CLCF1, ITM2C, IER5, GAPDH, DLG1, BTG2, LSR, SCGB1D2, ACBD3, BCL7B, SEMA3B, TRIB1, PFKFB2, CHCHD5, MISP, KHDC4, SIPA1L2, MVP, ATP1A1, GPATCH4, PPP1R15A, OVOL1, EPS8L1, CREBZF, CLDN4, CLN8, KLK10, SH3GLB2, RPSA, TRIM47, UBAP1, PDGFA, DDX54, FLVCR1, CXCL8, ABHD11, CHMP4C, ZBED2, PTPMT1, MAP3K11, PLPP2, MAP7, HSPH1, RIOK3, BICD1, TIMM17A, PRMT2IP, MROH6, AVPI1, ICAM1, ICOSLG, LAMA5, EHBP1L1, TRIM16, LCN2, ID4, KDSR, PNKD, PARD6B, MYH14, FBXO7, PROM2, KLK6, ZNF195, CLDN1, AHR, OTUB1, TNFRSF11B, NR4A1, MELTF, WEE1, DUSP23, MRPS2, LIMD1, ITGB4, NPTX2, DUSP1, TGM2, LHX1, TFAP2C, CHST1, CFB, HMGA1, MMP7, ASS1, BIRC3, B3GNT7, IER5L, P4HTM, ATP8B1, ANXA1, RAB25, TPRA1, CXADR, TMCO4, TSC22D1, LAMA3, TMEM265, TUSC3, HOXB2, MYC, SUSD6, RAB34, FSCN1, TRAF4, TSPO, PLEC, MAP2K3, DUSP6, UBE2Q1, MYO5B, SOWAHC, AACS, CXCL1, ESRP1, NDUFB9, PCED1A, CLU, SLC2A1, SPINT1, BCL3, SIK1, LRIG3, DHCR24, FMO2, PCDH7, SLC39A4, AFMID, CEP170B, RAI1, LCN12, LAMB3, PLK3, PHLDA2, NECTIN2, ARGLU1, RASSF7, MIF, NCOA7, BCL9L, GDF15, ZNF185, UBE2E2, SLC25A29, ZFAND2A, PAEP, ZNF706, TES, ARF4, LSMEM1, CRACR2B, RPS21, MYO1C, CD81, RAPGEF3, KRTCAP3, PTX3, ENO2, CRABP2, PPL, MIDN, CRB3, TFAP2A, NFKBIE, DALRD3, ITPKC, POLD4, VWA1, CSF1, HDHD3, KRTCAP2, SMG5, CRIP2, PMPCA, SCNN1A, CFAP20, LSM5, GALNT2, SACK1H, STEAP3, CEBPB, QPCT, FHIP1B, ACTG1, THEM6, SLPI, CDKN1C, SLC20A1, EDN2, SCGB3A1, RALGDS, RHOF, PRR13, KCNN4, ANKLE2, ODC1, TRIM29, PKP3, FAM20C, EPHA2, INPPL1, S100A6, PMAIP1, AHNAK, SUMF1, PKP2, EMX2, MEIS1, DNAJB1, TMEM139, POLR2L, JPT1, NOP2, RPS26, SGMS2, EHF, TCEA2, MUC5B, ATP9A, ZFP36, MRPL3, S100A13, TAGLN2, TNS3, BAIAP2L1, KLF5, CPLX1, MDK, FOSB, TFB2M, BAG1, MZT2A, GIPC1, SERPINB1, PLXNB1, DNAJC2, MYOF, HSPB1, GPX1, ARF1, TFG, CPSF7, HSPE1, SYNGR2, LGALS3, DIABLO, FBXO32, SUSD2, KLF6, NAXE, PRSS8, RBBP6, PSMD3, ST14, TBC1D8, SS18L2, EMP1, TUFT1, LAD1, IL1RAP, CXCL16, S100A11, ZNF83, NDUFA7, FPGS, SH3YL1, UBC, ANKRD33B, CCND1, MFSD11, KRT8, MTAP, OBP2A, PHLDA3, RMP64, SCARA3, TWF2, NRTN, SOX13, NBEAL2, TNFRSF12A, STAT6, KLK7, LYNX1, TSTD1, MLPH, NME3, RRAD, NRBP2, DEPTOR, SHROOM3, CD151, CHD4, CD9, RPLP0, SOD2, ARL8B, CDH1, NFE2L1, OSBPL2, SOX17, SLC25A25, SAA1, USP54, CDCP1, HSBP1L1, TP53I3, S100A2, CNDP2, PRAG1, KLF16, RPL6, AHCY, CCL2, MYADM, ELF3, ING1, DAPL1, GRAMD2B, FOXQ1, PRXL2B, KRT19, HMGA2, HDGF, ATP1B1, ITGB6, CUEDC1, LYPD6B, PDIA4, GRB7, RIPK4, KRT7, DOK7, AHNAK2, H2BC5, RPL8, ST3GAL1, CXCL2, JUP, ZNF316, AQP5, RNF19B, CD55, RAP2B, SDC4, PLAUR, NUP62, MAST4, MYO5C, KAT6A, DUSP4, LZTS3, TCIM, PPP1R16A, PABPC1, IFITM3, CDH6, TSPAN31, JUN, PODXL, SLC35F2, THSD4, KLK8, LAPTM4B, AMT, NFKBIA, S100A14, NSMCE1, MPZL2, BCAM, HDLBP, EFNB2, L3HYPDH, KLF4, RPL37A, COX5B

Column: pcbi.1009228.s009.xlsx-OV_ALL_3066-X16; pcbi.1009228.s009.xlsx-X16-Unnamed_0
Genes (572): ZBTB38, ZMIZ1, CSPG4, FAT1, SLC12A2, COMT, ACTB, GPR4, CNTNAP1, TWSG1, NRIP2, THBS4, TMEM35B, PCDH18, ADAMTS5, HEY2, OLFML1, ADGRF5, ICMT, SCN4B, PGF, GUCY1A1, DENND2B, LEPROT, NOTCH3, NID2, AXL, RBMS1, PPP1R14A, PEA15, CCND2, CD276, COX7A1, ROCK2, SLC7A2, AFAP1L2, ASPN, IFITM3, SPON2, SEMA5B, INAFM1, INKA2, F2R, C1QTNF1, PLEKHA2, FHL2, EBF2, ANO1, LDB3, OLFML2B, LINGO1, SPTBN1, SKI, EDIL3, RASL12, KLF9, TNFRSF21, APP, LPP, CAMK2N1, PRXL2A, ASAP1, CD59, FN1, ANGPT1, PAMR1, LRRC32, SELENOM, CDH6, SPRY4, RTN4RL2, VAMP5, ADAM9, LARGE1, ANXA5, UACA, TIMP2, RBMS3, TBX15, MAGED2, DLC1, C11orf96, TUBA1A, CYGB, JAM3, ZHX1, THBS2, ZEB2, ACTN4, ARHGEF7, PPIA, BMP2, EVA1B, KIAA0040, TBC1D16, NDUFA11, PPP1R12A, ECM2, KANK2, SEPTIN8, GUCY1A2, TUSC1, TBX2, STARD13, RFTN1, PTPN9, HES4, GUCY1B1, ADAP2, GNG11, TMSB4X, PDGFA, COL18A1, MFGE8, EHD2, TNS1, CRISPLD2, GRK5, ITGAV, FAM162B, SLIT3, KCTD10, MT2A, ARHGEF12, AHCYL1, C1orf54, PDLIM1, ID3, LURAP1L, VIM, PLPPR4, SLC12A4, TCEAL9, TIPARP, SYNPO2, ARPC1A, CSRP2, CHN1, PMP22, CYB5R3, HIC1, THY1, TRPV2, EXT2, TACC1, CRTAP, MAMDC2, SH3BGRL, TAGLN2, RSU1, S1PR3, SGCB, PDE5A, NCK2, PTK2, PLAC9, COL1A2, BGN, PPIC, CRYAB, HIP1, HSPB8, CAP1, SPRED1, CACNA1H, CLEC3B, PEAK1, ANXA6, PRSS23, ZCCHC24, FRMD3, MEF2D, TGFBI, STEAP4, OLFML2A, FBLIM1, ADCY3, CAV2, SSTR2, AOC3, EPAS1, SPTSSA, LHFPL6, NDC80, FEZ1, TIMP3, CHSY3, FRZB, RERG, PDLIM2, HLA-B, KITLG, TRAK1, HOPX, NOTCH1, GNG12, TNFAIP6, ANGPTL4, MAP1B, RAB13, CDH13, COL5A3, ELOVL2, CDC50A, GLIPR2, MYL12A, DSTN, SDC2, PTMS, INMT, RAPH1, ADAMTS4, ADAMTS2, TLN1, MAPRE2, LAMB1, MRGPRF, SNRK, SYTL2, SEPTIN4, PLCE1, ARHGAP42, LAPTM4A, CPM, DAB2IP, ADISSP, CALD1, ARHGEF17, MGAT3, OSTF1, ZMAT3, DKK3, ANTXR1, FXYD6, INPP4B, PRKAR1A, ADAM12, EDNRB, ATP10A, MAF, LAMB2, MOB1B, BMP1, HIGD1B, FAM13C, FSTL1, HNRNPH3, LGALS1, SMTNL2, PTH1R, REEP3, TNS2, GRK3, CCDC102B, ABCC9, DAAM2, CD36, A2M, CCN1, COL14A1, IGFBP4, APBB2, RHOA, COL6A1, RHBDF1, PMEPA1, SORBS3, RCAN2, P3H2, LIMA1, ANO6, ITPR1, HEG1, ACTA2, DENND2A, MICAL2, H2AJ, GPM6B, HEYL, CD4, APOLD1, AVPR1A, FOXF2, CLIC4, MYO1C, ILK, LGI4, VCL, SLC38A11, GGT5, RBFOX2, CCND1, MAP2, KCNJ8, CD99, FERMT2, SDSL, CCDC3, NEURL1B, BHLHE40, TMEM50A, VPS13D, HSPB2, IL6, FHL1, EPS8, MORF4L1, SH2B3, STOM, ECE1, FZD7, OAZ2, ARHGDIB, CAVIN1, PARM1, PJA2, CHST2, MYADM, DUSP14, CRIP2, EPB41L1, COL3A1, MYL6, PLEKHG2, HNMT, DPYSL2, EGFLAM, SLC2A3, RAB31, CNN3, B4GALT3, IFI27, COL5A1, SASH1, IRAG1, ANKRD10, B3GNT2, THBS1, NTRK2, KCTD3, NRP1, MARCKS, MYO1B, RHOC, PLAT, C1orf198, TNFRSF19, EDNRA, COL1A1, SMIM3, NR2F2, CALU, CEBPD, PLOD1, RGS5, EGFL6, TGFB1I1, FILIP1L, ISG15, LMOD1, KCNE4, PICALM, NREP, NEXN, MCAM, EBF1, MXRA8, ARHGAP1, TENT5A, ARID5B, AKAP12, B2M, SERPINI1, ADGRA2, TPM4, SYDE1, TMEM47, APCDD1, TRPC6, CLMN, LGALSL, TMEM119, LOXL2, MYLK, GPX3, COL6A3, TMEM165, LGALS3BP, MGP, ITGA1, RBPMS, PPIB, CTBP2, TDO2, WFDC1, UBE2A, TFPI, DGKH, GJA4, CAV1, GNB1, FARP1, FBN1, PLPP1, MRC2, SMTN, COX4I2, SGCE, PXDN, ZNF703, SEC23A, CHSY1, EFHD1, PTP4A3, SERPING1, BMP8A, CST3, ANGPT2, SPRY2, ARHGAP29, LAMA4, BATF3, RNF11, TTYH2, IMPA2, SCARB2, CD63, PLXND1, MSRB3, CLIC1, TGFB3, ITGA4, SAE1, OAF, SLCO3A1, BMPR2, LZTS1, SEMA5A, COL4A2, MAPK1, PLXDC1, TMEM204, IFITM2, JAG1, BCAP29, SH2D3C, CPE, DCTN1, AMOTL1, MARVELD1, GDF11, YIPF5, CCN2, SERPINE1, RASD2, KIRREL1, PCOLCE, AEBP1, NID1, RAP2A, NT5DC2, ROBO1, ADCY9, CACNA1C, DIPK1A, PLPPR2, LAMC1, CD248, NAB1, ESAM, C1R, TAGLN, MYOF, SGIP1, COXFA4L2, CA2, ABL2, FGD4, SNAI2, LPL, TIMP1, SMOC2, COL4A1, ITGA7, FOXS1, PRR16, ASAH1, MYL9, TINAGL1, MED13L, MSN, DMD, PHC2, FJX1, MOCS1, MPRIP, TESC, COL6A2, PDZD2, MAP4, GJC1, TNS3, RASD1, ZBTB20, NES, ZFHX3, RTL8C, TARS1, ENPEP, TPM1, TPM2, IGFBP2, NDN, ATOX1, RUNX1, PTEN, TMEM74B, SPARCL1, PRRX1, JAK1, COL5A2, SUSD2, PDE1A, MAP3K7CL, SERPINF1, MRTFB, ADAMTS1, PPP1R12B, SCARF2, SEPTIN7, CRTC3, NPTX2, PEAR1, EFEMP2, TCF4, POMP, RGS16, UTRN, SPARC, CAVIN3, ATP2A2, VSTM4, MEF2C, PAG1, ARHGAP24, SERPINH1, LASP1, AXIN2, CYTH3, ENG, IGFBP7, DPY19L2, ADAMTS9, GEM, NRARP, IFI6, PHLDA1, LAMC3, CCDC92, SLC6A1, PDGFRB, HARS1, MYH9, SOD3, SEPTIN11, LRRC10B, GNA11, PARVA, FOXF1, SELENOW, ITGB1, ENTPD1

Column: pcbi.1009228.s004.xlsx-LUM-N1
Caption: in the top 100 genes in at least 33 out of the 34 samples (**S1 Table**)  LUM-seeded attractors (top 100 genes) identified in each PDAC sample.(XLSX)  Click here for additional data file
Genes (98): TIMP2, FMO2, C1R, TSHZ2, MGP, HTRA1, PRELP, ABI3BP, TFPI, SMOC2, NR2F1, CTSC, ABCA8, GAS6, PTX3, COL3A1, CYBRD1, PCOLCE, PDGFRA, FOSB, COL6A3, ACSL1, COL6A1, SERPINF1, C7, CTSK, SERPING1, ASPN, IFITM1, NPC2, ADH1B, C3, SAMHD1, CXCL14, CFH, FBLN5, NNMT, SERPINE1, S100A13, EMP1, ANXA2, DPT, CLEC11A, SCN7A, OGN, ALDH1A1, ANXA1, FTL, PTGDS, CFD, APOD, RARRES2, OLFML3, PLXDC2, COL1A2, CST3, FGF7, SVEP1, VGLL3, PDGFRL, MMP2, TMEM176B, LUM, RHOBTB3, LAMA2, FSTL1, RPS12, ABL2, GGT5, SRPX, F3, GPC3, CD302, NEGR1, IGF1, RPL12, CCDC80, SELENOP, CYP1B1, MFAP4, CXCL12, GPNMB, F2R, SFRP2, MGST1, EFEMP1, CCN2, SPRY1, TIMP1, DCN, CCN1, PLTP, C1S, FBLN1, COL6A2, PODN, SLC19A2, MMP19
